Paper: PMC9978323 (part 3 of 4)
Source: Rummagene, which extracts columns of genes from supplementary tables. Genes are given as human symbols even where the study used another organism, and not in the table's order.

Column: mmc2.xlsx-Supp_Table_1-Unnamed_55
Caption: Supplementary material Additional tables comprising significant genes from the different analyses
Genes (483): AADAT, AASDHPPT, ABCG4, ACAD8, ACAP3, ACAT1, ACOT7, ACRV1, ACSL1, ACTRT2, ADAMTS15, ADAMTS8, AGA, AGRN, AJAP1, ALG9, ALKBH8, ANKK1, ANKRD37, ANKRD65, ANXA10, APELA, APLP2, APOA1, APOA4, APOA5, APOC3, ARCN1, ARFIP1, ARHGAP20, ARHGAP32, ARHGEF12, ARHGEF16, ASIC5, ATAD3A, ATAD3B, ATAD3C, ATM, ATP5MG, AURKAIP1, B3GALT6, B3GAT1, BACE1, BARX2, BCL9L, BCO2, BLID, BSX, BTG4, BUD13, C11orf52, C11orf65, C11orf71, C11orf87, C1QTNF12, C1QTNF5, C1orf159, C1orf174, C2CD2L, C4orf46, CADM1, CALML6, CARD16, CARD18, CASP1, CASP12, CASP3, CASP4, CASP5, CBL, CBR4, CCDC110, CCDC15, CCDC27, CCNL2, CD3D, CD3E, CD3G, CDK11A, CDK11B, CDKN2AIP, CDON, CENATAC, CENPU, CEP104, CEP164, CETN2, CFAP68, CFAP74, CFAP96, CFAP97, CHD5, CHEK1, CLCN3, CLDN22, CLDN24, CLDN25, CLMP, CPE, CPTP, CRTAM, CRYAB, CSAG1, CSAG3, CTSO, CUL5, CWF19L2, CXCR5, CYP4V2, DCHS2, DCPS, DCTD, DCUN1D5, DDI1, DDX10, DDX25, DDX6, DDX60, DDX60L, DFFB, DIXDC1, DLAT, DMRTA1, DNAJC11, DPAGT1, DRC12, DRD2, DSCAML1, DUX4, DVL1, DYNC2H1, EI24, ELMOD1, ENPP6, ESAM, ESPN, ETFDH, ETS1, EXPH5, F11, FAAP20, FAM149A, FAT1, FBXW7, FDX1, FDXACB1, FEZ1, FGA, FGB, FGG, FHDC1, FHIP1A, FLI1, FNDC10, FNIP2, FOXR1, FOXRED1, FRG1, FRG2, FSTL5, FXYD2, FXYD6, FXYD6-FXYD2, FYRD1, GABRD, GALNT7, GALNTL6, GASK1B, GATB, GK3, GLB1L2, GLB1L3, GLRB, GNB1, GPR153, GRAMD1B, GRIA2, GRIA4, GRIK4, GUCY1A1, GUCY1A2, GUCY1B1, H2AX, HAUS7, HELT, HEPACAM, HEPN1, HES2, HES3, HES4, HES5, HINFP, HMBS, HOATZ, HPF1, HSPA8, HSPB2, HTR3A, HTR3B, HYLS1, HYOU1, ICMT, IFT46, IGSF9B, IL10RA, IL18, ING2, INTS11, IRF2, ISG15, JAM3, JAML, JHY, KBTBD3, KCNAB2, KCNJ1, KCNJ5, KIRREL3, KLHL17, KLHL2, KLHL21, KLKB1, KMT2A, LAYN, LRAT, LRBA, LRP2BP, LRRC47, MAB21L2, MAGEA1, MAGEA12, MAGEA2, MAGEA2B, MAGEA3, MAGEA6, MAP9, MCAM, MEGF6, MFAP3L, MIB2, MMEL1, MMP23B, MND1, MORN1, MPZL2, MPZL3, MRPL20, MSANTD2, MSANTD4, MSMO1, MTAP, MTNR1A, MXRA8, NADK, NAF1, NCAM1, NCAPD3, NECTIN1, NEIL3, NEK1, NFRKB, NHERF4, NKAPD1, NLRX1, NNMT, NOC2L, NOL9, NPAT, NPHP4, NPY1R, NPY2R, NPY5R, NRGN, NSDHL, NTM, NXPE1, NXPE2, NXPE4, OAF, OPCML, OR10G4, OR10G7, OR10G8, OR10G9, OR10S1, OR4D5, OR4F5, OR6M1, OR6T1, OR6X1, OR8A1, OR8B12, OR8B2, OR8B3, OR8B4, OR8B8, OR8D1, OR8D2, OR8D4, OR8G1, OR8G5, PAFAH1B2, PALLD, PANK4, PANX3, PATE1, PATE2, PATE3, PATE4, PCSK7, PDGFC, PDGFD, PDLIM3, PERM1, PEX10, PHF13, PHLDB1, PIH1D2, PKNOX2, PLCH2, PLEKHG5, PLEKHN1, PLET1, PLRG1, PNMA3, PNMA5, PNMA6A, POGLUT3, POU2AF1, POU2AF2, POU2AF3, POU2F3, PPID, PPP2R1B, PRDM10, PRDM16, PRIMPOL, PRKCZ, PRSS48, PRXL2B, PTS, PUS3, PUSL1, RAB39A, RAPGEF2, RBM46, RBM7, RDX, RER1, REXO2, RNF175, RNF207, RNF214, RNF223, RNF26, ROBO3, ROBO4, RPL22, RPS25, RPS3A, RPUSD4, RWDD4, RXFP1, SAMD11, SC5D, SCN2B, SCN3B, SCN4B, SCNN1D, SDF4, SDHD, SFRP2, SH3D19, SH3RF1, SIAE, SIDT2, SIK2, SIK3, SIRAL1, SKI, SLC25A4, SLC35E2B, SLC35F2, SLC37A2, SLC37A4, SLN, SMIM1, SMIM31, SMIM35, SNX19, SNX25, SORBS2, SORL1, SPA17, SPATA19, SPMIP2, SPOCK3, SRPRA, SSU72, ST14, ST3GAL4, STOX2, STT3A, TAGLN, TAS1R1, TAS1R3, TBCEL, TDO2, TECTA, TENM3, TEX12, THAP3, THY1, THYN1, TIGD4, TIMM8B, TIRAP, TKTL2, TLCD5, TLL1, TLR2, TLR3, TMA16, TMEM131L, TMEM144, TMEM154, TMEM192, TMEM218, TMEM225, TMEM240, TMEM25, TMEM278, TMEM45B, TMEM52, TMPRSS13, TMPRSS4, TMPRSS5, TNFRSF14, TNFRSF18, TNFRSF25, TNFRSF4, TP53AIP1, TP73, TPRG1L, TRAPPC11, TRAPPC4, TREH, TREX2, TRIM2, TRIM29, TRIM60, TRIM61, TRIML1, TRIML2, TTC12, TTC34, TTC36, TTLL10, UBASH3B, UBE2J2, UBE4A, UFSP2, UPK2, USP2, USP28, VPS11, VPS26B, VSIG2, VWA1, VWA5A, WRAP73, WWC2, ZBTB16, ZBTB44, ZBTB48, ZC3H12C, ZFP42, ZFP92, ZNF185, ZNF202, ZNF275, ZPR1, ZW10

Column: mmc2.xlsx-Supp_Table_1-Unnamed_60
Caption: Supplementary material Additional tables comprising significant genes from the different analyses
Genes (397): AARD, ACTRT1, ADCK5, ADCY8, ADGRB1, ADGRG4, AFF2, AGAP2, AGO2, AIFM1, ANO1, ANXA13, APLN, ARC, ARHGAP36, ARHGAP39, ARHGEF6, ASAP1, ATAD2, ATP11C, ATP23, AVIL, BCORL1, BOP1, BRS3, C18orf21, C19orf12, C7, C8orf33, C8orf76, C8orf82, CAPZA2, CARD6, CATSPERQ, CCDC160, CCDC166, CCN4, CCND1, CCNE1, CCT6A, CD40LG, CD99L2, CDK4, CETN2, CHCHD2, CHMP4C, CHRAC1, CNGA2, COL14A1, COL22A1, COLEC10, COMMD5, CPSF1, CSAG1, CSAG3, CSMD3, CT45A1, CT45A10, CT45A2, CT45A3, CT45A5, CT45A6, CT45A7, CT45A9, CT55, CTDSP2, CXorf51A, CXorf66, CYC1, CYP11B1, CYP11B2, CYP27B1, CYRIB, DCAF12L1, DENND3, DEPTOR, DERL1, DGAT1, DNAAF11, DSCC1, DTNA, EEF1AKMT3, EEF1D, EFR3A, EGFR, EIF3H, ELF4, ELP2, ENOX2, ENPP2, EOLA1, EOLA2, EPPK1, ETDB, EXOSC4, EXT1, F9, FABP12, FABP4, FABP5, FABP9, FADD, FAM135B, FAM91A1, FATE1, FBXL6, FBXO32, FER1L6, FGF13, FGF19, FGF3, FGF4, FHL1, FHOD3, FMR1, FMR1NB, FOXH1, FRMD7, GABRA3, GABRE, GABRQ, GALNT1, GFUS, GINS4, GLI4, GML, GOLGA7, GPAA1, GPC3, GPC4, GPIHBP1, GPR101, GPR119, GPR20, GPR50, GPT, GRINA, GSDMC, GSDMD, HAS2, HEY1, HGH1, HHLA1, HMGB3, HPRT1, HS6ST2, HSF1, HSFX1, HSFX2, HTATSF1, IDS, IGSF1, IL7, IMPA1, INO80C, INTS6L, IQANK1, JRK, KCNK9, KCNQ3, KHDRBS3, KIFC2, KLHL38, LANCL2, LDOC1, LOC100533997, LRATD2, LRRC14, LRRC24, LTO1, LY6D, LY6E, LY6H, LY6K, LYNX1, LYPD2, MAF1, MAFA, MAGEA1, MAGEA10, MAGEA11, MAGEA12, MAGEA2, MAGEA2B, MAGEA3, MAGEA4, MAGEA6, MAGEA8, MAGEA9, MAGEA9B, MAGEC1, MAGEC2, MAGEC3, MAL2, MAMLD1, MAP7D3, MAPK15, MAPRE2, MBNL3, MCF2, MED30, MET, METTL1, MMGT1, MOCOS, MOSPD1, MRGPRD, MRGPRF, MROH1, MROH2B, MROH5, MROH6, MRPL13, MRPS17, MRPS28, MTBP, MTM1, MTMR1, MTSS1, MYC, MYEOV, NAPRT, NDRG1, NDUFB9, NIPSNAP2, NOL4, NRBP2, NSDHL, NSMCE2, NTAQ1, NUPR2, OC90, OCRL, OPLAH, OR13H1, PABIR2, PABIR3, PAG1, PARP10, PASD1, PHF20L1, PHF6, PHKG1, PLAC1, PLEC, PLEKHF1, PMP2, PNMA3, PNMA5, PNMA6A, POP4, POU5F1B, PPP1R16A, PRKAA1, PRR32, PRRG3, PSCA, PSPH, PTGER4, PTK2, PTP4A3, PUF60, PYCR3, RAB33A, RAD21, RAP2C, RBMX, RBMX2, RECQL4, RHPN1, RNF139, RPL37, RPL8, RPRD1A, RTL8A, RTL8B, RTL8C, SACK1A, SACK1H, SAGE1, SAMD12, SASH3, SCRIB, SCRT1, SCX, SEC61G, SFRP1, SHARPIN, SLA, SLC10A5, SLC25A14, SLC30A8, SLC33A2, SLC39A4, SLC39A6, SLC45A4, SLC52A2, SLC9A6, SLITRK2, SLITRK4, SLURP1, SMARCA1, SMIM10, SMIM10L2A, SMIM10L2B, SNTB1, SNX16, SOX3, SPANXA1, SPANXB1, SPANXC, SPANXD, SPANXN1, SPANXN2, SPANXN3, SPANXN4, SPATC1, SQLE, ST3GAL1, ST7, STK26, STMN2, SUMF2, TAF2, TATDN1, TBC1D31, TFDP3, TG, THEM6, TIGD5, TMEM185A, TMEM65, TMEM71, TNFRSF11B, TONSL, TOP1MT, TPCN2, TPD52, TRAPPC9, TRIB1, TRPS1, TSFM, TSNARE1, TSPAN31, TTC33, TYW2, UBE2NL, UQCRFS1, URI1, USP26, UTP14A, UTP23, VGLL1, VMA21, VOPP1, VPS28, VSTM2A, VSTM2B, WASHC5, WDR97, XPNPEP2, ZBTB10, ZC2HC1A, ZC3H3, ZDHHC9, ZFAND1, ZFAT, ZFP41, ZFP92, ZFTRAF1, ZHX1, ZHX1-C8orf76, ZHX2, ZIC3, ZMAT4, ZNF16, ZNF185, ZNF24, ZNF250, ZNF251, ZNF275, ZNF280C, ZNF34, ZNF396, ZNF397, ZNF449, ZNF479, ZNF517, ZNF572, ZNF623, ZNF696, ZNF7, ZNF704, ZNF707, ZNF713, ZNF75D, ZSCAN30

Column: mmc2.xlsx-Supp_Table_1-Unnamed_61
Caption: Supplementary material Additional tables comprising significant genes from the different analyses
Genes (623): ACAT2, ACP6, ACTC1, ADAM30, ADORA3, AFDN, AGL, AGPAT4, AHCYL1, AKAP11, AKNAD1, ALG10, ALG10B, ALG11, ALG5, ALOX5AP, ALX3, AMER2, AMIGO1, AMPD1, AMPD2, AMY1A, AMY1B, AMY1C, AMY2A, AMY2B, ANKRD34A, ANKRD35, ANKRD63, AP4B1, APBA2, AQR, ARHGAP11A, ARHGAP11B, ARHGAP8, ARID1B, ARL11, ATP12A, ATP1A1, ATP5PB, ATP7B, ATP8A2, ATXN7L2, AVEN, B2M, B3GLCT, BAHD1, BCAS2, BCL2L15, BCL9, BMF, BOLA1, BRCA2, BUB1B, BUB1B-PAK6, C13orf42, C15orf62, C1QTNF9, C1QTNF9B, C1orf162, C6orf118, C6orf120, CAB39L, CAPN3, CAPZA1, CASQ2, CATSPER2, CBY2, CCDC122, CCDC169, CCDC169-SOHLH2, CCDC32, CCDC70, CCDC9B, CCNA1, CCNDBP1, CCR6, CD101, CD160, CD2, CD53, CD58, CDADC1, CDAN1, CDC14A, CDIN1, CDK8, CDX2, CELSR2, CEP43, CEPT1, CFAP276, CHAC1, CHD1L, CHI3L2, CHIA, CHP1, CHRFAM7A, CHRM5, CHRNA7, CHST14, CIMAP3, CKAP2, CKMT1A, CKMT1B, CLCC1, CLDN20, CNKSR3, COG3, COG6, COL11A1, CPAP, CPB2, CPNE8, CRYL1, CSDE1, CSF1, CSNK1A1L, CTDSPL2, CTTNBP2NL, CYB561D1, CYSLTR2, DACT2, DBT, DCLK1, DCLRE1B, DDX20, DENND2C, DENND2D, DGKH, DHRS12, DISP2, DLEU7, DLL4, DNAJC15, DNAJC17, DPH5, DPH6, DRAM2, DYNLT1, DYNLT2, EBPL, EEF1AKMT1, EEIG2, EHD4, EIF2AK4, EIF3J, ELAPOR1, ELF1, ELL3, EMC4, EMC7, ENOX1, ENTREP2, EPB42, EPS8L3, EPSTI1, ERICH6B, ERMARD, ESD, EXD1, EXOSC8, EXTL2, EZR, FAM124A, FAM216B, FAN1, FCGR1A, FGF9, FLT1, FLT3, FMN1, FMO5, FNDC1, FNDC3A, FNDC7, FOXO1, FREM2, FRMD1, FRMD5, FRRS1, FRY, FSIP1, GALNTL6, GANC, GCHFR, GDAP2, GJA3, GJA5, GJA8, GJB2, GJB6, GJD2, GNAI3, GNAT2, GOLGA6L7, GOLGA8A, GOLGA8B, GOLGA8F, GOLGA8G, GOLGA8H, GOLGA8J, GOLGA8K, GOLGA8M, GOLGA8N, GOLGA8O, GOLGA8R, GOLGA8T, GOLM2, GPALPP1, GPHRA, GPHRB, GPR12, GPR176, GPR31, GPR61, GPR88, GPSM2, GREM1, GSTM1, GSTM2, GSTM3, GSTM4, GSTM5, GSX1, GTF2F2, GTF2H5, GTF3A, H2AC18, H2AC20, H2AC21, H2BC18, H2BC21, H3C13, H3C15, H4C14, HAO2, HAUS2, HENMT1, HERC2, HIPK1, HJV, HMGB1, HMGCS2, HSD3B1, HSD3B2, HSPH1, HTR2A, HYDIN, HYPK, IFT88, IGF2R, IGSF3, IL17D, INAFM2, INKA2, INO80, INTS6, IPCEF1, ITGA10, ITM2B, ITPKA, IVD, JMJD7, JMJD7-PLA2G4B, KATNAL1, KATNBL1, KBTBD6, KBTBD7, KCNA10, KCNA2, KCNA3, KCNC4, KCND3, KCNRG, KCTD4, KIF25, KL, KLF13, KNL1, KNSTRN, KPNA3, LACC1, LAMTOR5, LATS2, LCMT2, LCP1, LHFPL6, LIX1L, LNX2, LPA, LPAR6, LPCAT4, LRCH1, LRIF1, LRIG2, LRRC39, LRRC57, LRRC63, LTK, MAB21L1, MAB21L3, MACROD2, MAGI3, MAN1A2, MAP1A, MAP3K4, MAPDA, MAPKBP1, MAS1, MED4, MEDAG, MEIS2, MFAP1, MGA, MICU2, MIPEP, MLNR, MOV10, MPC1, MPHOSPH8, MRPL18, MRPL57, MRPS31, MTIF3, MTMR10, MTMR6, MTRF1, MTUS2, MYBPHL, N4BP2L1, N4BP2L2, NAA16, NBEA, NBPF10, NBPF11, NBPF12, NBPF14, NBPF15, NBPF20, NBPF4, NBPF6, NBPF8, NBPF9, NDUFAF1, NEK3, NEK5, NGF, NHLH2, NHLRC3, NOP10, NOTCH2, NOX3, NRAS, NSMCE3, NTNG1, NUDT15, NUDT17, NUDT4B, NUFIP1, NUP58, NUSAP1, NUTM1, OIP5, OLFM3, OLFML3, OPRM1, OTUD7A, OVGP1, PABPC3, PACRG, PAK6, PALMD, PAN3, PARP4, PATL2, PDE10A, PDE4DIP, PDIA3, PDS5B, PDX1, PDZK1, PEX11B, PGBD4, PHF10, PHF11, PHGDH, PHGR1, PHTF1, PIAS3, PLA2G4B, PLA2G4D, PLA2G4E, PLA2G4F, PLCB2, PLG, PLPPR4, PLPPR5, PNLDC1, POLR1D, POLR3C, POLR3GL, POMP, POSTN, PPIAL4A, PPIAL4C, PPIAL4D, PPIAL4E, PPIAL4G, PPIP5K1, PPM1J, PPP1R14D, PRKAB2, PRKN, PRMT6, PROK1, PROSER1, PRPF38B, PRR18, PRR5, PRR5-ARHGAP8, PSMA5, PSPC1, PSRC1, PTGFRN, PTPN22, QKI, RAD51, RAP1A, RASGRP1, RASL11A, RB1, RBM15, RBM8A, RCBTB1, RCBTB2, REG4, RFC3, RFXAP, RGCC, RHOC, RHOV, RMDN3, RNASEH2B, RNASET2, RNF115, RNF17, RNF6, RNPC3, RPAP1, RPL21, RPS6KA2, RPUSD2, RSBN1, RSPH3, RTCA, RTF1, RUBCNL, RUMY2, RUMY3, RUMY4, RXFP2, RYR3, S1PR1, SACS, SAP18, SASS6, SCAF8, SCG5, SEC22B, SERAC1, SERF2, SERINC4, SERP2, SERPINE3, SERTM1, SETDB2, SETDB2-PHF11, SFT2D1, SGCG, SHISA2, SIAH3, SIKE1, SKA3, SLC12A6, SLC16A1, SLC16A4, SLC22A1, SLC22A15, SLC22A2, SLC22A3, SLC25A15, SLC25A24, SLC25A30, SLC30A7, SLC35A3, SLC46A3, SLC6A17, SLC71A1, SLC7A1, SMAD9, SMIM2, SMOC2, SNAP23, SNX9, SOD2, SOHLH2, SORT1, SPAG17, SPART, SPATA13, SPG11, SPINT1, SPRED1, SPRYD7, SPTBN5, SRGAP2B, SRGAP2C, SRP14, ST7L, STARD13, STARD9, STOML3, STRC, STRIP1, STXBP3, SUCLA2, SUPT20H, SYCP1, SYNJ2, SYPL2, SYT10, SYT6, SYTL3, TAF13, TAFA3, TAGAP, TBX15, TBXT, TCP1, TENT5C, TERB2, TEX26, TFB1M, TGM5, TGM7, THBS1, THBS2, THSD1, TIAM2, TJP1, TMCO5A, TMEM167B, TMEM181, TMEM242, TMEM272, TMEM62, TMEM87A, TMIGD3, TNFRSF19, TNFSF11, TP53BP1, TPT1, TPTE2, TRIM13, TRIM33, TRIM45, TRIM69, TRMT13, TRPC4, TRPM1, TSC22D1, TSHB, TSLIG3B, TSPAN2, TTBK2, TTF2, TTLL2, TUBA3C, TUBGCP4, TULP4, TXNIP, TYRO3, UBL3, UBL4B, UBR1, UFM1, UNC93A, URAD, USP12, USPL1, UTP14C, VANGL1, VAV3, VCAM1, VPS18, VPS36, VPS39, VTCN1, VWA8, WARS2, WASF3, WBP4, WDFY2, WDR27, WDR3, WDR47, WDR76, WDR77, WNT2B, WTAP, XPO4, ZAR1L, ZC3H13, ZDHHC14, ZDHHC20, ZFYVE19, ZMYM2, ZMYM5, ZNF106, ZNF697, ZNF770, ZSCAN29

Column: mmc2.xlsx-Supp_Table_1-Unnamed_66
Caption: Supplementary material Additional tables comprising significant genes from the different analyses
Genes (389): ABCB1, ABCB4, ABHD2, ACAN, ACHE, ACTL6B, ADAM22, ADAMTS17, AEN, AGFG2, AKAP19, ALDH1A3, ALS2, ANG, ANKAR, ANKRD44, ANPEP, AOX1, AP1S1, AP3S2, AP4M1, APEX1, ARPC1A, ARPC1B, ARPIN, ARPIN-AP3S2, ARRDC4, ASB4, ASB7, ASNS, ASNSD1, ATP5MF, ATP5MF-PTCD1, AZGP1, BAG2, BAIAP2L1, BCL2L1, BEND6, BHLHA15, BLM, BMP5, BOLL, BRI3, BUD31, BZW1, C2orf66, C2orf69, CALCRL, CASD1, CASP10, CASP8, CATSPERT, CAVIN2, CCDC150, CCM2L, CCNB1IP1, CDK15, CERS3, CFAP69, CFLAR, CHD2, CHSY1, CIB1, CILK1, CLDN12, CLDN15, CLK1, CNPY4, COL21A1, COL26A1, COL3A1, COL4A6, COL5A2, COPS6, COQ10B, COX4I2, CPSF4, CROT, CRTC3, CYP3A4, CYP3A43, CYP3A5, CYP3A7, CYP3A7-CYP3A51P, DBF4, DEFB115, DEFB116, DEFB118, DEFB119, DEFB121, DEFB123, DEFB124, DET1, DLX5, DLX6, DMTF1, DNAH7, DNAJC10, DST, DUSP15, DUSP19, DYNC1I1, EDDM3A, EDDM3B, EFHC1, ELAPOR2, ELOVL5, EPHB4, EPO, FAM171B, FAM174B, FANCI, FBXO24, FBXO9, FES, FIS1, FLACC1, FOXS1, FRZB, FSIP2, FTCDNL1, FURIN, FZD7, GAL3ST4, GCLC, GCM1, GDPGP1, GFRAL, GIGYF1, GJC3, GLS, GNB2, GPC2, GRM3, GSTA1, GSTA2, GSTA3, GSTA4, GSTA5, GTF3C3, GTPBP10, GULP1, HAPLN3, HCRTR2, HDDC3, HECW2, HIBCH, HM13, HMGCLL1, HSPD1, HSPE1, HSPE1-MOB4, HYCC2, ID1, IDH2, IFT22, IGF1R, IL17A, IL17F, INPP1, IQGAP1, ISG20, ITGAV, KCTD18, KIAA0040, KIAA1586, KIAA2012, KIF7, KLHL31, KLHL33, KPNA7, LAMTOR4, LDB3, LINS1, LMTK2, LRCH4, LRRC1, LRRC28, LRRK1, LYSMD4, MAN2A2, MARS2, MBLAC1, MCM3, MCM7, MCTP2, MEF2A, MEPCE, MESP1, MESP2, MFGE8, MFSD6, MLIP, MOB4, MOGAT3, MOSPD3, MPP4, MRPL46, MRPS11, MSTN, MUC12, MUC17, MUC3A, MYL10, MYLK2, MYO1B, NAB1, NABP1, NAT16, NCKAP1, NDUFB3, NEMP2, NGRN, NIF3L1, NPTX2, NR2F2, NUP35, NYAP1, OCM2, OR11G2, OR11H12, OR11H2, OR11H4, OR11H6, OR2AE1, OR4F15, OR4F6, OR4K1, OR4K13, OR4K14, OR4K15, OR4K17, OR4K2, OR4K5, OR4L1, OR4M1, OR4N2, OR4N5, OR4Q3, OR6S1, ORC2, ORMDL1, OSGEP, OSGEPL1, PAQR8, PARP2, PCOLCE, PCSK6, PDAP1, PDK4, PDRG1, PEG10, PEX11A, PGAP1, PGPEP1L, PILRA, PILRB, PIP4P1, PKHD1, PLCL1, PLIN1, PLOD3, PMS1, PNP, POLG, PON1, PON2, PON3, POP7, POTEG, POTEM, PPIL3, PPP1R35, PPP1R9A, PRC1, PRIM2, PTCD1, PVRIG, RAB23, RCCD1, REM1, RFTN2, RGMA, RHCG, RLBP1, RNASE1, RNASE10, RNASE11, RNASE12, RNASE2, RNASE3, RNASE4, RNASE6, RNASE9, RUNDC3B, SACK1B, SAP25, SATB2, SDHAF3, SELENOS, SEM1, SEMA4B, SERPINE1, SF3B1, SGCE, SGO2, SLC12A9, SLC25A13, SLC25A40, SLC39A10, SLC40A1, SLCO3A1, SMURF1, SNRPA1, SPACDR, SPATS1, SPATS2L, SPDYE3, SRI, SRRT, ST8SIA2, STAG3, STAT1, STAT4, STEAP1, STEAP2, STEAP4, STK17B, STRADB, SV2B, SYNM, TAC1, TAF6, TARS3, TECPR1, TEP1, TEX47, TFPI, TFR2, TICRR, TINAG, TM2D3, TMEFF2, TMEM130, TMEM14A, TMEM225B, TMEM237, TMEM243, TNR, TPX2, TRAK2, TRAM2, TRAPPC14, TRIM4, TRIM56, TRIP6, TRRAP, TSC22D4, TTC23, TTC5, TTLL13, TTLL9, TYW5, UFSP1, UNC45A, VGF, VPS33B, WDR75, WDR93, XKR7, ZAN, ZBED8L, ZC3H15, ZCWPW1, ZKSCAN1, ZKSCAN5, ZNF3, ZNF394, ZNF451, ZNF655, ZNF710, ZNF774, ZNF789, ZNF804A, ZNF804B, ZNHIT1, ZSCAN21, ZSCAN25, ZSWIM2

Column: mmc2.xlsx-Supp_Table_1-Unnamed_67
Caption: Supplementary material Additional tables comprising significant genes from the different analyses
Genes (1393): A1BG, AADAT, ABCA3, ABCE1, ABCG1, ABHD4, ACIN1, ACP4, ACTC1, ADA2, ADAM19, ADAM29, ADAMTS2, ADCY4, ADCY9, ADM5, ADRA1B, AGA, AIFM3, AJUBA, AKAP6, AKR1C2, AKT1S1, ALDH16A1, ALG1, AMDHD2, ANAPC10, ANG, ANKRD63, ANKS3, ANTKMT, ANXA10, AP1G2, AP2A1, AP2S1, AP4S1, APBA2, APELA, APEX1, AQR, ARFIP1, ARHGAP10, ARHGAP11A, ARHGAP11B, ARHGAP35, ARHGAP5, ARHGDIG, ARHGEF40, ARL10, ARVCF, ASB5, ASIC5, ASPDH, ATF5, ATP10A, ATP10B, ATP6V0C, ATP6V0E1, ATP6V1E1, AURKC, AUTS2, AVEN, AXIN1, B2M, B3GALT5, B4GALT7, BACE2, BAHD1, BAIAP3, BAX, BAZ1A, BBC3, BCAT2, BCL2L12, BCL2L13, BCL2L2, BCL2L2-PABPN1, BICDL2, BICRA, BID, BMF, BNIP1, BOD1, BRICD5, BRMS1L, BRSK1, BRWD1, BSPH1, BTNL3, BTNL8, BTNL9, BUB1B, BUB1B-PAK6, C14orf119, C14orf93, C16orf89, C16orf90, C16orf96, C19orf18, C19orf73, C19orf81, C19orf84, C1QTNF2, C1QTNF8, C21orf91, C22orf39, C2CD2, C4orf46, C4orf51, C5AR1, C5AR2, C5orf47, C5orf52, C5orf58, CA11, CABP5, CACNA1H, CACNG6, CACNG7, CACNG8, CALM3, CANX, CAPN15, CARD8, CARMIL3, CASKIN1, CASP3, CBLN3, CBR4, CBY3, CCDC106, CCDC116, CCDC154, CCDC188, CCDC32, CCDC61, CCDC78, CCDC8, CCDC9, CCDC9B, CCNB1IP1, CCNF, CCNG1, CCNJL, CCT8L2, CD33, CD37, CD7, CDC42EP5, CDC45, CDH24, CDHR2, CDIN1, CDIP1, CDKN2AIP, CEACAM18, CEBPE, CECR2, CEMP1, CENPU, CEP44, CFL2, CGB1, CGB2, CGB3, CGB5, CGB7, CGB8, CHD8, CHMP2A, CHMP4A, CHODL, CHRFAM7A, CHRM5, CHRNA7, CHST14, CHTF18, CIAO3, CIDEB, CLCN3, CLCN7, CLDN22, CLDN24, CLDN5, CLDN6, CLDN9, CLDND2, CLEC11A, CLEC14A, CLGN, CLINT1, CLK4, CLTB, CLTCL1, CMA1, CMTM5, CNOT3, CNOT6, COCH, COL23A1, COMT, CORO7, CORO7-PAM16, COX6B2, CPE, CPEB4, CPLX2, CPNE6, CPT1C, CRAMP1, CREBBP, CREBRF, CRKL, CRX, CTSG, CTSO, CTU1, CYBC1, CYFIP1, CYFIP2, CYTH2, DACT3, DAD1, DBN1, DBP, DCAF11, DCAF5, DCHS2, DCLK2, DCTD, DDX41, DDX60, DDX60L, DECR2, DGCR2, DGCR6, DGCR6L, DGCR8, DHDH, DHRS1, DHRS2, DHRS4, DHRS4L2, DHX34, DISP2, DKKL1, DMPK, DMWD, DNAAF3, DNAAF8, DNAJA3, DNASE1, DNASE1L2, DOCK2, DOK3, DORIP1, DPH6, DPRX, DRD1, DSCAM, DTD2, DUSP1, DUXA, DYRK1A, E4F1, EAPP, EBF1, ECI1, EDDM3A, EDDM3B, EDNRA, EEF2KMT, EFCAB9, EFS, EGLN3, EHD2, EIF2AK4, EIF4E1B, ELF2, ELMOD2, ELOB, ELSPBP1, EMC10, EMC4, EMC7, EMC9, EME2, EML2, EMP3, ENPP6, ENTREP2, EPN1, EPS8L1, ERG, ERGIC1, ERVH48-1, ERVV-1, ERVV-2, ESS2, ETFB, ETFDH, ETS2, EVI2A, EVI2B, F12, FABP6, FAF2, FAHD1, FAM153A, FAM177A1, FAM193B, FAM234A, FAM3B, FAN1, FANCM, FBLL1, FBXL16, FBXO33, FBXO46, FBXO8, FBXW11, FBXW7, FCAR, FCGRT, FGA, FGB, FGF18, FGF21, FGFR4, FGG, FHDC1, FHIP1A, FITM1, FIZ1, FKBP3, FKRP, FLT3LG, FLT4, FLYWCH1, FLYWCH2, FMN1, FN3K, FN3KRP, FNDC9, FNIP2, FOXA1, FOXA3, FOXG1, FOXI1, FOXK2, FPR1, FPR2, FPR3, FREM3, FSCB, FSIP1, FSTL5, FTL, FUT1, FUT2, FUZ, G2E3, GAB1, GAB4, GABRA1, GABRA5, GABRA6, GABRB2, GABRB3, GABRG2, GABRG3, GABRP, GALNT7, GALNTL6, GALP, GARIN3, GARIN5A, GARIN5B, GASK1B, GATB, GEMIN2, GET1, GET1-SH3BGR, GFER, GFPT2, GFY, GIPR, GJD2, GK3, GLIS2, GLRA3, GLRB, GLYR1, GMCL2, GMPR2, GNB1L, GNG13, GNG8, GNPTG, GOLGA6L1, GOLGA6L2, GOLGA6L22, GOLGA6L6, GOLGA6L7, GOLGA8A, GOLGA8B, GOLGA8F, GOLGA8G, GOLGA8H, GOLGA8J, GOLGA8K, GOLGA8M, GOLGA8N, GOLGA8O, GOLGA8R, GOLGA8S, GOLGA8T, GP1BB, GP6, GPM6A, GPR176, GPR32, GPR33, GPR4, GPRIN1, GREM1, GREP1, GRIA2, GRIN2D, GRK6, GRM6, GRWD1, GSC2, GUCY1A1, GUCY1B1, GYPA, GYPB, GYPE, GYS1, GZMB, GZMH, HAGH, HAGHL, HAND2, HAS1, HAUS4, HAVCR1, HAVCR2, HBA1, HBA2, HBM, HBQ1, HBZ, HCFC1R1, HDHD5, HEATR5A, HECTD1, HERC2, HEXD, HHIP, HIC2, HIF3A, HIGD2A, HIRA, HK3, HMGB2, HMGN1, HMMR, HMOX2, HNRNPAB, HNRNPC, HNRNPH1, HOMEZ, HPF1, HPGD, HRC, HRH2, HS3ST6, HSD17B14, HSPBP1, IFT140, IFT38, IGFALS, IGFL1, IGFL2, IGFL3, IGFL4, IGLON5, IGSF5, IL11, IL12B, IL15, IL17RA, IL25, IL32, IL4I1, INAFM1, INAFM2, ING2, INPP4B, INSM2, INSYN2B, IPO4, IRF2, IRF2BP1, IRF3, IRF9, ISOC2, ITK, IVD, IZUMO1, IZUMO2, JMJD8, JOSD2, JPH4, KASH5, KATNBL1, KCNA7, KCNC3, KCNIP1, KCNJ14, KCNJ15, KCNJ6, KCNMB1, KCTD5, KDELR1, KHNYN, KIAA1191, KIF4B, KIR2DL1, KIR2DL2, KIR2DL3, KIR2DL4, KIR2DS1, KIR2DS2, KIR2DS3, KIR2DS4, KIR2DS5, KIR3DL1, KIR3DL2, KIR3DL3, KIR3DS1, KLF13, KLHL2, KLHL22, KLHL28, KLHL33, KLK1, KLK10, KLK11, KLK12, KLK13, KLK14, KLK15, KLK2, KLK3, KLK4, KLK5, KLK6, KLK7, KLK8, KLK9, KMT5C, KNL1, KNSTRN, KPTN, KREMEN2, LAIR1, LAIR2, LCA5L, LCP2, LENG1, LENG8, LENG9, LHB, LIG1, LILRA1, LILRA2, LILRA4, LILRA5, LILRA6, LILRB1, LILRB2, LILRB3, LILRB4, LILRB5, LIM2, LIN7B, LMAN2, LMF1, LMTK3, LPCAT4, LRAT, LRBA, LRFN5, LRP10, LRRC4B, LRRC74B, LSM11, LSM6, LTB4R, LTB4R2, LTC4S, LUC7L, LZTR1, MAB21L2, MAGEL2, MAML1, MAML3, MAMSTR, MAP9, MAPK8IP3, MAPK9, MAT2B, MBIP, MBOAT7, MCRIP2, MDGA2, MDP1, MED15, MED25, MED7, MEFV, MEIOB, MEIOSIN, MEIS2, MEIS3, METRN, METRNL, METTL17, METTL26, METTL3, MFAP3L, MGARP, MGAT1, MGAT4B, MGAT4D, MGRN1, MGST2, MIA2, MICAL3, MIPOL1, MIS18BP1, MKRN3, MLST8, MMAA, MMP14, MMP25, MND1, MPG, MRNIP, MRPL28, MRPL40, MRPL52, MRPS34, MSLN, MSMO1, MSRB1, MSX2, MTMR10, MX1, MX2, MXD3, MYADM, MYBPC2, MYH14, MYH6, MYH7, MYPOP, MZF1, N4BP3, NAA15, NAA60, NAF1, NAGPA, NANOS2, NAPA, NAPSA, NARF, NAT14, NCR1, NDN, NDRG2, NDUFA3, NDUFB10, NDUFC1, NDUFV3, NEDD8, NEDD8-MDP1, NEIL3, NEK1, NEURL1B, NF1, NFATC4, NFKBIA, NGDN, NHERF2, NHLRC4, NHP2, NIPA1, NIPA2, NIPAL4, NKG7, NKX2-1, NKX2-5, NKX2-8, NLRC3, NLRP11, NLRP12, NLRP13, NLRP2, NLRP4, NLRP5, NLRP7, NLRP8, NLRP9, NME3, NME4, NMRAL1, NOAZFP, NOCT, NOP10, NOP16, NOP53, NOP9, NOSIP, NOVA1, NOVA2, NOXO1, NPAP1, NPAS1, NPAS3, NPM1, NPRL3, NPW, NPY1R, NPY2R, NPY5R, NR1H2, NR3C2, NRL, NSD1, NSG2, NSMCE3, NTF4, NTHL1, NTN3, NTN5, NUBP2, NUBPL, NUCB1, NUDCD2, NUDT16L1, NUP62, NUTM1, NYNRIN, OCA2, ODAD1, OGFOD3, OMG, OPA3, OR10G2, OR10G3, OR11G2, OR11H1, OR11H12, OR11H2, OR11H4, OR11H6, OR1F1, OR2C1, OR2V1, OR2V2, OR2Y1, OR4E1, OR4E2, OR4K1, OR4K13, OR4K14, OR4K15, OR4K17, OR4K2, OR4K5, OR4L1, OR4M1, OR4M2, OR4N2, OR4N4, OR4N5, OR4Q3, OR5AU1, OR6S1, OSCAR, OSGEP, OTUD4, OTUD7A, OXA1L, P2RX6, PABPN1, PAK6, PALLD, PAM16, PANK3, PAQR4, PARP2, PATL2, PAX9, PCDH18, PCK2, PCP4, PDE9A, PDGFC, PDIA2, PDLIM7, PDPK1, PEG3, PEX26, PFN3, PGAP6, PGBD4, PGLYRP1, PGP, PHGR1, PHYKPL, PI4KA, PIGQ, PIH1D1, PIP4P1, PKD1, PKMYT1, PKNOX1, PLA2G4C, PLCB2, PLEKHA4, PLRG1, PNKP, PNMA8A, PNMA8B, PNN, PNP, POLD1, POLR3K, POTEB, POTEB2, POTEB3, POTEG, POTEH, POTEM, POU4F2, PPFIA3, PPID, PPIL2, PPL, PPM1N, PPP1R12C, PPP1R15A, PPP1R2B, PPP1R3E, PPP2R1A, PPP2R3C, PPP5C, PPP6R1, PRDM15, PRELID1, PRIMPOL, PRKCG, PRKD1, PRKD2, PRMT1, PRMT5, PRMT9, PRODH, PROP1, PRORP, PRPF31, PRPF39, PRR12, PRR35, PRR7, PRRG2, PRSS21, PRSS22, PRSS27, PRSS33, PRSS41, PRSS48, PSMA6, PSMB11, PSMB5, PSME1, PSME2, PSMG1, PTGIR, PTH2, PTOV1, PTPRH, PTTG1, PTX4, PWWP2A, QPCTL, QTGAL, RAB11FIP3, RAB24, RAB26, RAB2B, RAB33B, RAB40B, RAB40C, RABGGTA, RACK1, RALGAPA1, RANBP1, RANBP17, RAPGEF2, RARS1, RASGEF1C, RASGRP1, RASIP1, RBFOX1, RBM23, RBM46, RCN3, RDH13, REC8, REM2, RFPL4A, RFPL4AL1, RGS11, RGS14, RHBDF1, RHBDL1, RHOT2, RIMBP3, RIMBP3B, RIMBP3C, RIPK3, RIPK4, RMND5B, RNASE1, RNASE10, RNASE11, RNASE12, RNASE13, RNASE2, RNASE3, RNASE4, RNASE6, RNASE7, RNASE8, RNASE9, RNF130, RNF145, RNF150, RNF151, RNF175, RNF212B, RNF225, RNF31, RNF44, RNPS1, ROGDI, RPGRIP1, RPL10L, RPL13A, RPL18, RPL26L1, RPL28, RPL3L, RPS11, RPS2, RPS3A, RPS5, RPS9, RPUSD1, RPUSD2, RRAS, RSPH1, RSPH6A, RTL10, RTN2, RTN4R, RUFY1, RUVBL2, RWDD4, RXFP1, RYR3, SACK1E, SAE1, SALL2, SAP30, SBK2, SBK3, SCAF1, SCARF2, SCFD1, SCG5, SCGB3A1, SCOC, SCRG1, SDF2L1, SDR39U1, SEC14L5, SEC23A, SECTM1, SELENOW, SERPIND1, SETD7, SFRP2, SFXN1, SGCD, SH3BGR, SH3D19, SH3PXD2B, SH3RF1, SHANK1, SHISA7, SIGLEC10, SIGLEC11, SIGLEC12, SIGLEC14, SIGLEC16, SIGLEC5, SIGLEC6, SIGLEC7, SIGLEC8, SIGLEC9, SIGLECL1, SIMC1, SIX5, SLC10A7, SLC12A6, SLC17A7, SLC1A5, SLC22A17, SLC25A1, SLC25A18, SLC25A21, SLC27A5, SLC34A1, SLC37A1, SLC39A2, SLC6A16, SLC7A11, SLC7A4, SLC7A7, SLC7A8, SLC8A2, SLIT3, SLU7, SLX4, SMAD1, SMARCA5, SMIM17, SMIM22, SMIM23, SMIM31, SNAP29, SNCB, SNRNP25, SNRNP70, SNRPD2, SNRPN, SNURF, SNX6, SOX30, SOX8, SPACA4, SPACA6, SPATA4, SPCS3, SPDL1, SPG11, SPHK2, SPIB, SPMIP2, SPOCK3, SPRED1, SPSB3, SPTSSA, SQSTM1, SRL, SRP14, SRP54, SRRM2, SSC5D, SSTR1, SSTR5, STC2, STK10, STOX2, STRN3, STRN4, STUB1, STXBP6, SULT2A1, SULT2B1, SUPT16H, SYMPK, SYNGR3, SYNGR4, SYT3, SYT5, TANGO2, TARM1, TBC1D17, TBC1D24, TBC1D9, TBC1D9B, TBCD, TBL3, TBX1, TDO2, TEAD2, TEDC2, TELO2, TENM2, TENM3, TEP1, TEX19, TFAP4, TFF1, TFF2, TFF3, TFPT, TGM1, THAP7, THBS1, THG1L, THOC3, THOC6, THTPA, TIGD4, TIGD7, TIMD4, TINF2, TJP1, TKTL2, TLL1, TLR2, TLX3, TM9SF1, TMA16, TMC4, TMCO5A, TMED9, TMEM121B, TMEM131L, TMEM143, TMEM144, TMEM150B, TMEM154, TMEM160, TMEM184C, TMEM190, TMEM191B, TMEM191C, TMEM192, TMEM204, TMEM238, TMEM253, TMEM86B, TMPRSS15, TMPRSS2, TMPRSS3, TNFRSF12A, TNNI3, TNNT1, TOGARAM1, TOX4, TPPP2, TPRX1, TPSAB1, TPSB2, TPSD1, TPSG1, TRAF7, TRAP1, TRAPPC11, TRAPPC2B, TRAPPC6B, TRIM2, TRIM28, TRIM41, TRIM52, TRIM60, TRIM61, TRIM7, TRMT2A, TRPM1, TRPM4, TSC2, TSEN34, TSKS, TSLIG3B, TSPAN17, TSR3, TSSK2, TSSK4, TTC1, TTC29, TTC5, TTC6, TTYH1, TUBA8, TUBGCP5, TULP2, TXNRD2, U2AF2, UBALD1, UBASH3A, UBE2I, UBE2L3, UBE2M, UBE2S, UBE3A, UBLCP1, UBN1, UBTD2, UCP1, UFD1, UIMC1, UMODL1, UNC5A, UNKL, UQCC4, USP18, USP29, USP38, UTS2R, VASN, VASP, VEGFC, VN1R1, VN1R2, VN1R4, VRK3, VSIG10L, VSTM1, WDR17, WDR24, WDR4, WDR45B, WDR90, WFIKKN1, WWC1, WWC2, XKR3, YDJC, YPEL1, ZBED8, ZBTB21, ZBTB45, ZC3H4, ZDHHC8, ZFHX2, ZFP2, ZFP28, ZFP62, ZG16B, ZIK1, ZIM2, ZIM3, ZNF114, ZNF132, ZNF134, ZNF135, ZNF154, ZNF160, ZNF17, ZNF174, ZNF175, ZNF200, ZNF205, ZNF211, ZNF213, ZNF219, ZNF256, ZNF263, ZNF264, ZNF274, ZNF28, ZNF304, ZNF320, ZNF324, ZNF324B, ZNF329, ZNF331, ZNF346, ZNF347, ZNF350, ZNF354A, ZNF354B, ZNF354C, ZNF415, ZNF416, ZNF417, ZNF418, ZNF419, ZNF432, ZNF444, ZNF446, ZNF454, ZNF460, ZNF468, ZNF470, ZNF471, ZNF473, ZNF480, ZNF497, ZNF500, ZNF524, ZNF525, ZNF528, ZNF530, ZNF534, ZNF541, ZNF543, ZNF544, ZNF547, ZNF548, ZNF549, ZNF550, ZNF551, ZNF552, ZNF577, ZNF578, ZNF579, ZNF580, ZNF581, ZNF582, ZNF583, ZNF584, ZNF586, ZNF587, ZNF587B, ZNF597, ZNF598, ZNF600, ZNF606, ZNF610, ZNF611, ZNF613, ZNF614, ZNF615, ZNF616, ZNF628, ZNF649, ZNF665, ZNF667, ZNF671, ZNF677, ZNF701, ZNF71, ZNF74, ZNF749, ZNF750, ZNF75A, ZNF761, ZNF765, ZNF766, ZNF770, ZNF772, ZNF773, ZNF776, ZNF784, ZNF787, ZNF8, ZNF805, ZNF808, ZNF813, ZNF814, ZNF816, ZNF816-ZNF321P, ZNF827, ZNF83, ZNF835, ZNF836, ZNF837, ZNF841, ZNF845, ZNF865, ZNF879, ZNF880, ZNF888, ZSCAN1, ZSCAN10, ZSCAN18, ZSCAN22, ZSCAN32, ZSCAN4, ZSCAN5A, ZSCAN5B, ZSWIM9
